Source: Rummagene, which extracts columns of genes from supplementary tables. Genes are given as human symbols even where the study used another organism, and not in the table's order.

Genes (11): ACKR3 CHAT ERBB4 GAD1 ISL1 LHX6 LHX8 MAF MAFB OLIG2 OTX2
Column: NIHMS2214972-supplement-1.pdf-0-Unnamed_1

Genes (292): ADARB2 ADCY8 ADGRB3 ADGRL2 AFAP1 AFF2 AGBL4 ANKS1B ANO4 AOPEP ARNT2 ASTN2 BACH1 BCL11A BCL11B BICC1 C8orf34 CA10 CACNA1A CACNA2D3 CACNB4 CADM1 CALN1 CAMK1D CAMTA1 CDH10 CDH11 CDH2 CDH8 CDH9 CELF2 CHL1 CHRM3 CLMP CNTN3 CNTN5 CNTNAP2 COL24A1 COL25A1 CRACD CSMD1 CSMD2 CSMD3 CTBP2 CTNNA2 CTNND2 DAPK1 DCC DGKH DLG2 DLGAP1 DLGAP2 DMD DNAH14 DPP6 DPYD DSCAM EFNA5 ELAVL2 ENOX1 ENTREP2 EPB41L3 EPB41L4A ERBB4 ERC2 FAM135B FARP1 FGF12 FLRT2 FRAS1 FRMPD4 FSTL5 GABRA2 GABRB1 GABRB2 GABRG3 GAD1 GALNT14 GALNT18 GALNTL6 GAS7 GHR GLRA3 GPC5 GPC6 GPM6A GRIA1 GRIA3 GRIA4 GRID2 GRIK1 GRIK2 GRIK4 GRIN2A GRIN2B GRIN3A GRIP1 GRM1 GRM5 GRM8 GSK3B GUCY1A2 HCN1 HECW1 HS3ST4 HS6ST3 HTR2C HTR4 IGF1R IL1RAPL1 IL1RAPL2 INPP4B IQCJ-SCHIP1 KCNAB1 KCNC2 KCND2 KCNIP4 KCNJ3 KCNJ6 KCNQ3 KCNQ5 KCTD16 KHDRBS2 KHDRBS3 KIAA1217 KIF26B KLHL29 KLHL5 L3MBTL4 LARGE1 LHFPL3 LIMCH1 LINGO2 LPP LRFN2 LRFN5 LRRTM4 LSAMP MACROD2 MAGI2 MARCHF1 MAST4 MCTP1 MEF2C MGAT4C MMP16 MPDZ MPPED2 MTUS2 MYO16 MYRIP NALF1 NBEA NCALD NEGR1 NELL1 NETO1 NKAIN2 NKAIN3 NLGN1 NOS1 NOVA1 NPAS1 NPAS3 NPY NRG1 NRG3 NRXN1 NRXN3 NTM NTRK3 NXPH1 NXPH2 OLFM3 OPCML OSBPL3 PAM PCDH7 PCDH9 PCLO PCSK2 PDE1A PDE1C PDE3A PDE4B PDZRN4 PHACTR1 PHACTR2 PLCB1 PLCE1 PLD5 PLPPR1 PLXDC2 PLXNA4 PRICKLE1 PRKCB PTCHD4 PTPRD PTPRG PTPRK PTPRM PTPRO PTPRT QKI RALYL RAPGEF4 RASGRF2 RBFOX1 RGS6 RGS7 RIPOR2 RIT2 ROBO1 ROBO2 RORA RUNX2 SAMD5 SASH1 SCAI SDK1 SEL1L3 SEMA5A SEMA6D SERPINI1 SETBP1 SEZ6L SGCD SGK1 SH3RF3 SHANK2 SHISA6 SHISA9 SLC24A2 SLC8A1 SLIT2 SNTG1 SORBS1 SOX5 SOX6 SPATS2L SPOCK1 SPOCK3 SPON1 SRRM4 SSBP2 ST6GAL2 ST6GALNAC5 ST8SIA4 STXBP6 SVIL SYNDIG1 SYNPR SYT1 TACR1 TAFA2 TCF4 TENM3 TENM4 TENT5A THRB THSD4 TIAM1 TMEM132B TMEM132D TNR TOX TRHDE TRIM9 TRPC4 TRPC5 TRPC6 TRPM3 TSHZ2 TSHZ3 UNC13B UNC5C UTRN VSTM2B VWC2 VWC2L WIPF3 WLS WWOX XKR4 ZBTB20 ZEB2 ZFHX3 ZMAT4 ZNF385B ZNF536 ZNF804A ZNF804B
Column: NIHMS2214972-supplement-3.xlsx-Table_S2-Unnamed_1

Genes (209): ADAMTS18 ADCY1 ADCY8 AFAP1 AGBL4 AHI1 ALCAM ANKS1B ANO4 APC ARHGAP20 ARHGEF12 ATXN1 BCL11B BICC1 BRINP1 BRINP3 C8orf34 CACNA1B CADM1 CBLB CDH11 CDH13 CDH8 CELF4 CHL1 CLMP CLVS2 CNTN3 CNTN5 COL25A1 CRB1 CRTAC1 CSMD1 CSMD3 DAPK1 DENND2A DGKI DLG1 DOCK2 EDIL3 ELAPOR1 ELFN1 EPB41L4A EPHB6 ESRRG EVA1C FAT3 FBN1 FGF12 FLRT2 FRMPD4 FSTL5 GABRB1 GABRB2 GABRG3 GAD2 GALNT18 GALNTL6 GAS7 GNB4 GPM6A GPR158 GRIA3 GRID2 GRIK1 GRIP2 GRM1 GUCY1A2 HDAC9 HGF HIC2 HTR7 IL1RAPL1 INSYN2B KCNAB1 KCNC2 KCND2 KCNJ3 KCNJ6 KCNQ3 KCNQ5 KCTD16 KHDRBS2 KHDRBS3 KIAA1217 KIAA1549L KIF26B KLHL5 L3MBTL4 LDLRAD4 LGI1 LIMCH1 LINGO2 LPP LRRC4C LRRTM3 MARCHF1 MARCHF11 MAST4 MEF2A MEF2C MGAT4C MGLL MICAL2 MID1 MMP16 MPPED1 NBEA NCALD NCAM2 NELL1 NELL2 NETO1 NHS NNAT NPAS1 NPAS3 NR2F1 NTN4 NTRK2 OCA2 OSBPL10 OXR1 PALLD PCDH9 PDE3A PDE4B PDGFC PKNOX2 PLCB1 PLCB4 PLCXD3 PLPPR1 PLPPR4 PLXDC2 PLXNA2 PNOC POU2F2 PREX2 PRICKLE1 PRICKLE2 PRKCA PRMT8 PRR16 PTCHD4 PTPRK QTMAN RALYL RARB RCAN2 RGS7 ROBO2 RTN1 RUNX1T1 SAMD5 SASH1 SCN1A SEL1L3 SEMA6A SGCD SGK1 SH3RF3 SHISA6 SHISA9 SIAH3 SIK2 SLIT2 SORCS2 SORCS3 SOX5 SPATS2L SPOCK3 SRRM4 ST3GAL1 ST6GAL2 ST6GALNAC5 ST8SIA1 ST8SIA4 STXBP6 SV2C TAFA2 TAOK3 TENM3 THRB THSD7A TLN2 TMEFF2 TMEM131L TMEM178A TMTC2 TNS3 TOX3 TRHDE TRIM67 TRIM9 TRPC4 TRPC6 TRPM3 TSHZ3 UNC5C WDR86 WLS XYLT1 ZC3H12C ZEB2 ZMAT4 ZNF385D ZNF804B
Column: NIHMS2214972-supplement-4.xlsx-Table_S3-Table_S3_Subclass-specific_gene_expression_patterns_in_pre-_and_post-transplant_samples_related_to_Figure_2E

Paper: PMC13714798
